Paper: PMC10300350 (part 1 of 2)
Gene lists read by software from the paper's tables and supplementary files (Rummagene). Names were converted to human gene symbols, whatever the organism studied; row order is not kept.

Column: Table10.XLSX-Sheet1-AD_to_CHC_gene; Table10.XLSX-Sheet1-MCI_to_CHC_gene; Table10.XLSX-Sheet1-AD_to_MCI_gene
Caption: Click here for additional data file
Genes (190): FBLN7, CPVL, PRKCE, TBCD, COLEC11, NRIP2, PCNX2, SCHIP1, ADGRA1, MCM2, CCNP, PDXK, LIAT1, GABRB3, HTR5A, SCIMP, FAM234B, SH2D4B, TIMP2, PRKN, FSHR, FLNC, COL18A1, MYRF, FBXO28, SYN3, SLC34A2, ICMT, ARID1B, NTNG1, FN3K, JRK, EGR2, MUC4, CLOCK, SRRM4, RGS1, RGS7, SH3PXD2A, IFIT3, PCDHGA2, OTOF, MAD1L1, SHISA7, FOXI2, DIP2C, SIGLEC5, MAPDA, MEOX1, SMIM24, PRG2, MLXIPL, ABHD3, TMEM174, TAF1B, PAK5, SRRT, LIN54, MAN2B1, HLA-DPA1, CNTNAP2, SPPL3, THOP1, SLC2A9, SYNE3, ESRP1, PRR4, PARP9, SLC36A3, CXCR6, KLHL29, DHX38, FRMD4A, PCDHB12, LMO3, HLA-DPB1, PCSK2, ATF2, IFI44L, AFAP1, PAPLN, HECW2, GALNTL6, GSTT1, SUCLG2, DEFB116, ILF2, COX7A2, SLC22A3, SPATC1L, MYT1L, SYT7, BMPER, CACNA2D4, GNAI1, GRAMD2B, TP73, NUP35, SHMT2, PBX1, ASRGL1, LHX6, SLC27A1, RHOJ, DCC, SHLD2, SCGN, RNF220, PRSS22, CHRM2, LDB2, CD6, CDH6, SDR42E1, NPAS4, NINJ2, DPP6, PCDHB10, HSPE1, PCDHA2, GHRHR, TAS2R42, SRRM3, OPCML, PDE1B, VAMP2, OBI1, SEPTIN8, BRSK2, PLPPR1, LTBP1, MX1, TNNI3, CPNE4, CDH8, H6PD, CKB, VRK2, TMEM72, TNXB, FIGN, TNNT1, ADAM17, MYO16, ZFYVE19, TRIM31, FGFR2, TRPM1, NCKAP5, BARX2, ZNF469, CIZ1, ANKH, E2F7, ASTL, ZFP37, COG5, SIAH3, INPP5B, RPS6KA2, EXD3, PCBP1, KCNT1, MSLN, SGPP2, GJA3, MX2, RBFOX3, ZNF697, KCNT2, ANKS1B, QTGAL, DDB2, PTPRN2, EFCAB6, KIAA0319, IQCK, HOXC9, MUC16, CRB2, LCE3C, TAAR5, OR4C3, ADAMTS2, GRM8, GPR139, REX1BD, MAPK7, C1QL2, CTNNA3

Column: Table7.XLSX-Sheet1-ProbeLassoDMR_geneSymbol
Caption: Click here for additional data file
Genes (95): NTNG1, PRKCZ, SYNGAP1, STOX2, PON3, TAP2, BCAN, NCOR2, QTGAL, BAHCC1, HLA-F, TRAPPC9, WDR37, REC8, CBS, BIN2, GLI3, TBX10, B3GALT4, MGMT, HSPB6, TP53INP1, GRB2, EYA4, CIMAP1D, PGBD5, PWWP2B, FGFR2, TYMP, MKNK2, REEP2, MLNR, IL17B, RGL2, TNFRSF21, CD81, TNXB, TMEM89, EP400, HYI, ZDHHC14, BACH2, MS4A3, DPYSL3, TPRA1, GABBR1, S100A4, LPAR5, KCNJ4, MTNR1A, OSBPL5, SNTG2, VPS52, COL11A2, LPCAT1, BMP8A, TCERG1L, PRRT1, STK32C, ZFHX4, NRIP2, LRPAP1, ALDH1L2, IFITM1, ARPP21, PPP1R1B, VMP1, CUX2, ACTRT2, BMP7, ZNF629, HTR2A, ARHGAP9, MACROD1, CAPN2, BTNL2, NEU1, CARD14, MPIG6B, PXDN, CYP51A1, PKP3, RAPSN, RAD52, TAPBP, NOTCH4, TSPAN18, KL, CACNA1H, S100A8, UNC5C, RPTOR, SHANK2, PIEZO1, GTF2H4

Column: Table4.XLSX-Sheet1-AD_to_CHC_gene
Caption: Click here for additional data file
Genes (239): MYOM2, SUCLG2, CDH4, COMTD1, TWSG1, HDAC4, MICAL3, CDK11B, KIF1B, CHD6, SPMIP7, F13A1, SCIMP, ENOX1, CASP9, HLA-B, TNRC18, HEATR5B, PDXK, ZNF469, MRPS18A, SENP7, POLR3K, LHX6, ETS2, PGLYRP2, DENND2B, TAF4, CCDC32, RADIL, FAM178B, PDE1B, ANXA9, PRKN, RPTOR, SLN, RBM20, DSCAM, RGS1, PARP9, XPNPEP1, ETV1, SMYD3, CCDC62, ERAP1, USP50, ZBTB7A, IGSF21, BOK, AKR7L, MAG, CACNG7, SYN2, GNMT, RNF4, FLNC, CMTM7, SELENOK, VRK3, HLA-DPA1, RPS24, MRPS18B, SPDYA, PDCD5, CNNM3, IFI44L, PCDH7, RHOJ, TBC1D22A, NAXD, PSCA, SCRIB, ATP2B2, CIZ1, PTPN14, ZC3H18, NSUN2, GCOM1, TLR2, COG1, SEPTIN8, COMMD5, NDUFS4, STRADB, COLEC11, ZDHHC7, MYT1L, KRTAP1-1, FAM47E, RPH3AL, TBCD, PDZD7, SYNE3, GTF3C6, MUC21, SDK1, GDF7, CDYL2, TET2, PLSCR1, RBFOX3, LCP1, GNA11, IGF2R, SNTG2, SNRNP25, SH2D1B, ZNF562, MRI1, MTLN, MAP3K7CL, NRF1, SORBS2, JRK, KCTD3, CCDC93, MPPED2, CYP20A1, PRDM15, PBX3, INTS6, AHDC1, PLSCR2, KIF25, LCE3C, KCNT1, SLC16A14, STMP1, GAPT, ZNF789, NR2F2, BTG2, ATG4B, ARID4A, HOOK2, AKAP6, JAK3, ZNF415, ASTL, DAB2, VPS53, MAD1L1, LHX4, CACNB2, KIF16B, LRFN5, EFCAB6, TCEANC2, CSMD1, TRAM2, QRFPR, LOX, TUBA3E, BAIAP2L2, CNN3, WNT7A, ANKRD44, PHF13, ZNF561, DDB2, GSTT1, RBP2, WLS, NUP35, MCM2, BCAR3, ANKH, RAD51B, GMDS, PROSER2, TFCP2, ADAP1, NCAPH, RBL1, PIWIL3, SRCAP, C17orf107, CRB2, SHANK2, ZBTB20, ACOX1, CLDN10, IGFALS, CEP85L, CES5A, AGAP1, MKX, APLF, LIN54, TNFSF8, CDH23, FOXN3, ITPRID2, AFAP1, ELMO1, EBF4, ZFYVE28, ADAMTS17, CDH13, SH3RF1, POLG, FOXF1, CDCA2, CHORDC1, SLC36A3, DROSHA, TMEM132D, SCARA5, IMMP2L, SEMA6A, EXTL3, DEAF1, KSR2, ZNF587, MGMT, RFX4, ANKS1B, HLA-DRB1, DENND6B, S100A14, FPGS, HLA-C, MRPS17, GGACT, BMPR1B, BPIFA2, REX1BD, UBAP2L, NXN, ALK, STOM, MEOX1, DENND1A, TCP1, DOK2, MEX3A, DSEL, SH3BP5, RBM19

Column: Table1.XLSX-Sheet1-AD_to_CHC_gene
Caption: Click here for additional data file
Genes (1108): MOV10L1, NOS1, CELF4, FBXO28, QRFPR, ENPP7, RAB43, PCDHGA5, HSPBP1, ELMO1, CNNM3, CPM, USH2A, SENP7, MYO15A, NSG2, HUS1, ENOX1, TRPV4, ANP32B, IZUMO2, FMN1, GJA3, HLA-B, C1orf94, BOK, KRT82, TFIP11, CRPPA, PCDHB14, OR2T11, PARP8, ABR, CHD6, LIAT1, CRTAC1, ZNF561, ACBD5, DAB2, COL5A2, HARS2, HLA-DRB1, SLC5A5, MRPS9, SLC4A8, MX2, PRKCE, IL15RA, ECPAS, HDC, PDZD7, GDF7, TUBA3E, TNFRSF6B, SHLD2, MADD, SDC3, TMEM273, KPNA3, TBXAS1, MYCBPAP, POMGNT2, PGCKA1, PCDHA1, RNLS, PHF13, SLC36A3, MTUS1, SLC35F3, EML5, ANKFN1, PDIA6, PRKCZ, SMYD3, VSTM2A, RYR1, FAM110C, GABRB3, SRRM3, MAP3K7CL, AFAP1, DISP3, ADAMTS17, ADAP1, SPAG1, DEFB104A, ITPRID2, AIM2, CCDC124, HLA-DPA1, HLA-DPB1, DDX6, RIIAD1, CD180, ZNF469, PTER, ZNF577, NDUFS4, RAD52, RADIL, CCDC190, PCDHB7, FGF14, ATP2B2, FUBP3, PRMT2, DNAH5, CYP26C1, TRAP1, AMPH, TMEM132D, EYA3, MPG, SDK1, SPOP, SIM2, MBP, NEURL3, DOC2A, JRK, CLVS1, SUSD4, CNTD1, PDE4DIP, EFCAB6, MTCL1, FAM187B, CRB2, SCGB1D1, CD2AP, SYBU, OTOF, ATF2, ATP6V1C2, RCBTB1, TOMM5, TRIM8, PHACTR2, SLC9A3, ABI3BP, SULT1C2, PRRT1, DEXI, HOXA2, AP1B1, RNF4, PLA2G6, IFIT1, PKIG, BAAT, MPHOSPH6, SRPRB, PCBP1, DLG2, MTCL3, CHST8, HECW2, GRIA4, MELTF, XPNPEP1, FLNC, WLS, QTGAL, SHROOM3, ZFP37, TTC33, PLPPR1, LRIG1, C22orf15, ANKRD34C, ATP9B, PCDHB16, TAAR5, RNF220, CD6, UNC80, NPY, MYO5B, SEL1L2, ILF2, SMC5, NEUROD6, PAX1, FSCB, MRPS18A, CELF5, SRPK2, NAV2, LHX4, HEATR5B, TANC1, PCDHA2, GRM2, SLC17A6, CDH8, NFIA, ALK, FAM110B, TRAM2, ADAMTS9, DYNLRB2, FLVCR2, SCARA5, WNT7A, SNTG2, ZDHHC13, EGLN1, CREB1, AMER3, DPP10, LTA, SRRM4, RNASEL, VPS53, RBM46, CDH4, MRNIP, SCRT2, INTS6, SCRT1, MRPS18B, DNAH17, UPF2, MAPK7, GZMA, MTUS2, IL36A, PBX1, MYRF, H4C6, MRPL57, SLC5A8, ZDHHC14, HSD17B2, LHX6, CHST4, FAT1, C10orf53, SERPINB6, SPNS1, MKX, ASTN2, NAB1, DESI1, ARID4A, AMFR, KTN1, GSDME, CNTNAP2, LINGO3, ATAD3A, RAB8A, LZTS2, NEDD1, ETV5, ZNF12, IGF2R, RBFOX3, AGAP3, PCDHB11, CDYL2, SPACA1, ASTL, LIN54, USP35, DCC, PCDHGA2, DPP6, DAGLB, CCDC62, MCM2, ALDH3B2, TAF3, FNDC3B, SCAPER, ASPNAT, MN1, BRPF3, EPHA10, ASRGL1, STK32C, ANKS1B, TBCD, NRXN3, LCP1, ADGRB3, STOM, PRSS21, HOXC4, MAP7, PCDHGB3, MEOX1, QPCT, NUP35, SLC27A1, ZNF407, SNX8, RTN4IP1, IL6, ETV1, CD52, CFHR4, CASZ1, SLC20A1, NXPH1, RIPOR2, CSRP1, CES5A, PANX2, RAPGEF5, ZC3H12D, KSR2, WDR1, ALKBH3, UPP1, TBC1D12, ZNF562, KCNQ2, ZAN, TCEANC2, FAM234B, ARHGEF4, ITGB4, ADGRA1, ARHGAP10, OR52I2, PCSK2, RRP1, DLGAP1, AGAP1, DDB2, CP, ANKRD33, FAM178B, LRRC27, IQCK, THOP1, UBAP2L, KCND2, EIF4E1B, CTNND2, ZNF415, TFCP2, CRY1, HSF5, BLM, ZZEF1, TAFA1, SLC9A8, SNED1, RBMXL1, RAB20, PLSCR1, PCDHGB1, PCDHB10, FOXN2, HYDIN, ALG9, OR11G2, CDK20, RPLP1, TNXB, SIK3, SHISA7, SNX19, LY6E, TRPC4, LDHA, DLL1, GNAI1, BPIFA2, AKAP13, TRIM31, TWSG1, AHDC1, CYP51A1, TNNT1, MLLT11, TIMP2, KYNU, GARNL3, DSCAM, ARK2C, CDCA2, KIF25, RNF168, KLHL29, SMARCD1, RUNX1T1, MYH13, SEC24A, THEMIS2, MIB1, SFXN2, COX7A2, PDE1B, PDE8A, LSAMP, PXDN, PCDHB6, SCAI, KCNQ1, S100A14, RASGRF1, SRRT, CDC42BPA, MYSM1, CR1L, CHD8, SH3PXD2A, OR4C3, ERBB4, HTT, MLXIPL, LDB2, LRRC24, MAGI1, CDK6, ZC3HAV1, SOCS3, APLF, FHIP2A, MCPH1, HLA-DQA1, ETS2, GMDS, CAPN2, ACAD9, RRBP1, TLR2, POU1F1, VHL, BMF, SLC16A14, KCNK2, SPIRE1, OBI1, IFI44L, MGLL, AKAP6, PIWIL1, SRCAP, S100A13, TREX1, RPS6KA2, NWD1, RPS6KC1, KLHDC4, CCDC32, MUC21, ITPR3, MRI1, PIWIL3, PTPN14, ARL15, HECTD4, CFAP161, DHX38, PCDHGA1, SYN2, GLCCI1, LIN28A, SPPL3, ZNF34, SPSB1, SIPA1L1, TRPM1, RLF, IMMP2L, PRKCA, MX1, ADARB2, CACNB2, SRP68, RBL1, NT5DC3, STARD13, ZBTB20, DUSP3, SCAF11, ZNF578, CSMD1, SYN3, KIF16B, SH2D1B, BICRA, SELENOK, GALNT7, SLC22A6, ZNF875, USP34, VRK2, ZNF697, ITIH3, CNNM2, SELENOS, ZNF362, LRRC43, STMP1, KCNT1, GABBR1, NPAS4, CACNG3, LCE3C, PEAR1, SEPTIN8, HLA-DQB2, CAMP, PARP14, OASL, ZNF503, MAP2, ACVR1C, BLCAP, ICAM5, LRFN5, ALOXE3, NLGN1, RAPH1, TBX5, HAPLN1, EGR2, KCNJ8, NR2F2, GSPT1, RUNX1, BCL2L1, NMS, NLRP5, HSPB2, MAN2B1, TBC1D8, BACE2, MEX3A, CSMD2, PLSCR2, MTOR, BBS9, NTNG1, RBM19, KCNG2, GNA11, CDH23, PDGFD, MSI2, FIGN, HSPB6, DISC1, ANK1, KIAA1614, PARD6G, LOX, RNF11, CHRNE, TNIK, API5, FLT3, COL18A1, MYT1L, DSEL, POLG, KCNC2, SLC44A2, TMEM72, CLEC4A, PADI4, CMTM7, CPVL, KIF1B, MET, IGFALS, TMEM156, LGR6, NTM, F13A1, PRKN, GCFC2, CLDN10, GALNTL6, CPNE7, KLHDC7A, KLK5, CCNP, GCNT2, GAPT, TCP1, FAM184A, HRH1, HELZ2, TAB2, COMTD1, DOK2, UBE2S, MICU2, CEP44, PRR4, CNDP2, MRPS17, PFKP, CDH15, RIPK4, MGMT, PRR15, MPPED2, SELL, PROSER2, ACTL6B, CACNG7, PRG2, SYT7, FOXI2, HHLA2, VAMP2, DOCK9, NDRG4, CDK11B, LIMD1, CCNF, CELSR1, MAP3K20, NPHP4, HSPE1, VPS28, MOBP, FCAMR, EXD3, TMCC2, MAST4, ESRP1, SORBS2, GALNT9, ECI1, FGFR2, CSGALNACT2, WNT5B, CHURC1, PCGF3, CEP15, SEMA6A, UTRN, TP73, ST6GAL1, MAD1L1, KCTD3, JPH3, ZSCAN12, PCDHA5, SLC12A5, NAT1, PLCB3, TRIP11, TDRD10, CCDC85A, E2F7, ALPL, CASP9, RAD21L1, IRAK3, CYP4V2, USP50, VSX2, PCDHA7, GPR139, ANKH, SLFN12L, INPP5B, TNFSF8, HLA-DQB1, CAMTA1, PDE7A, FNDC1, MICAL3, TRIM14, PAGR1, ATG4B, SCNN1B, PARP9, BAIAP2L2, CLOCK, EPSTI1, PCDHGA9, PCDHA6, AMIGO3, NRIP2, CELF2, SGPP2, CEP85L, ZNF764, MAPDA, EPHB1, STIM2, LAT2, ZFYVE19, BDNF, ITGBL1, COPS4, RBP2, INPP4A, SCGN, SLC1A7, RNF215, GNMT, DMRT2, MCHR2, SH3RF1, GRIN2A, ATP1B3, ELK3, SLC39A4, C1QL2, FERD3L, ZNF23, CNGA3, CCDC125, CCDC93, SND1, NRF1, BARX2, NECAB1, NSUN5, ZNF860, ARHGEF18, MTLN, EEF2K, ZFYVE28, TOX, CHRM2, FPR2, TNNI3, RGS7, SLC67A2, FOXF1, DIO2, DENND2B, GALNS, RBMS1, SPAG6, SDR42E1, ARID3C, PAK5, SINHCAF, MYO1B, SIAH3, FOXN3, SLIT1, GHRHR, SYCP1, LURAP1, DEFB121, ALG14, ADAM7, OPCML, SH2B2, TUBGCP3, KLF11, ZUP1, ADCY7, NLRC5, KLHL1, PCDHGA8, SALL4, NSUN2, BTNL2, KCNT2, TNRC18, CACNG2, PPP1R3B, ITGB6, GALR3, CXCR6, MUC16, PAMR1, ANKRD44, RWDD2B, KIF17, POLR3K, PCDHB12, GALNT13, SPDYA, BANP, LRRK2, CDH6, SFRP1, ABLIM1, COMMD5, RBPJL, SCIMP, CREB3L3, SH2D4B, ENPP6, SCHIP1, MLLT10, IGSF21, CSNK2A2, ZC3H18, GRID1, BRSK2, CFAP69, MEPE, PRDM15, SCRIB, ATRNL1, MYOM2, CFAP251, CA10, LRFN1, EXTL3, SOHLH2, C17orf107, ZBTB7A, PKNOX2, SCD5, CDH20, FAM20B, CDH22, PCDHB13, RERE, VMP1, FKBP7, PARP11, ICMT, CACNA1A, AKR7L, SHH, FHL2, TBC1D22A, PPP1R42, TAS2R42, TYW2, CYTH1, HYI, BIN3, BCL2L14, KLK15, PLPPR5, BAIAP2L1, PKD1L2, GALNT2, NKX3-2, STRADB, KCNAB1, CPA6, ERAP1, PPFIBP2, SOX5, CCDC152, SMIM24, ANO5, PAPLN, PGLYRP2, COG5, ADAMTS2, EBF4, ECE1, SLC23A1, PTGR3, REX1BD, MOB3A, ZPLD1, GDF5, SRD5A2, NINJ2, FAAH, RELN, VWC2L, GLP1R, ZDHHC7, NXN, GFRA1, PDXK, ATM, KRTAP1-1, ZEB2, BAHCC1, DNM3, RBM20, CTDP1, POGLUT1, ANXA11, PCDHGA4, ZFAND4, ZNF507, SLC22A3, MLKL, CYP20A1, PIK3CD, ZNF789, PCDH7, AGPAT3, GTF3C6, ACOX1, ZFHX2, ZNF107, IGFL1, FAM47E, KIAA0319, GCOM1, ABCE1, PLD3, LRP2, CLIC6, WRAP73, SPATC1L, TCHH, HOOK2, PRSS22, PRR22, NYAP2, ODAM, GGACT, SLC6A20, MSLN, KLF6, H6PD, FBLN7, NAXD, ADAMTS8, TAFA3, SH3BP5, PCNX2, DUSP22, CHORDC1, GRIN2D, CNN3, CCDC60, UMODL1, BMPR1B, HSPA12A, GRIA2, LATS2, TSPAN5, ANK2, STRADA, PLD5, DENND1A, SART1, SLC34A2, DEAF1, SLC35A1, FKBP5, CORO7, ISG15, RPH3AL, RGS9, CKB, SIM1, IFITM1, CDC42BPB, ZFR2, RHOJ, SNAPC2, SYNE3, BCAR3, RABGAP1L, RASGEF1C, SYCN, JARID2, KIF6, PAX7, ZNF274, ZNF423, DIP2C, HDAC4, SHANK2, SARDH, AFF4, HDAC2, TMEM79, MAG, LMO3, RXRA, ZNF311, MAL, TAF4, ABHD3, TMEM181, SUCLG2, ANO1, RFX4, TMEM174, CDH13, SLC22A23, SPMIP7, IRS2, PALLD, FPGS, ESPNL, TACC1, ASIC2, HTR5A, PTPRE, FSHR, NUP160, ROBO1, JAK3, PSCA, OR2C1, PBX3, VSTM1, TMPRSS6, GPR83, SHMT2, MTMR3, IFIT3, MUC4, MYO16, C19orf44, GRIK2, SSR3, OSBPL10, GRM8, DENND6B, SPON1, TET2, RNPEP, NAA60, PTPRN2, SLN, SELENOO, CDC25C, CTXN2, FRMD4A, ZNF587, INPP5F, GAS7, GRAMD2B, RPS24, PREX1, PLCXD3, DPYSL3, COG1, DUS2, PCDHB15, NAPB, SNRNP25, GSTT1, ASCL4, ADAM17, HLA-C, AMER2, SLC37A3, NCAPH, CFAP58, RGS1, RAD51B, FTCD, OR7G2, LIMCH1, CIZ1, PSORS1C1, KIAA1217, FN3K, THNSL2, BMPER, CACNA2D4, TAF1B, ZNF155, RPTOR, ANXA9, C2orf81, TMEM61, IKZF1, VRK3, COLEC11, HOXC9, MICAL1, C1orf35, AHRR, GPRIN1, CPNE4, PCDHB8, SLC2A9, EGLN3, CTNNA3, SLC6A12, PDCD5, PTH2R, PAPPA2, PCDHB5, ARHGAP23, NRXN2, GET1, KCNK5, HABP2, GLT1D1, SCAMP2, KCTD9, DROSHA, NCEH1, LYPLAL1, LTBP1, FAM171A2, TRPM8, MACROD1, MIPEP, SIGLEC5, NDUFS6, PEX2, NCKAP5, CDH3, CROCC, NAPSA, BTG2, TP53INP1, NWD2, ARID1B, DEFB116, SNAP91

Column: Table6.XLSX-Sheet1-AD_to_MCI_gene
Caption: Click here for additional data file
Genes (429): TARS1, SCIMP, MLYCD, SHMT2, PERM1, AHDC1, PM20D1, PAK5, PSD4, VAMP2, DCDC1, AIRIM, PATJ, CDH22, LGALS8, ZNF718, ITGB5, LRRC34, LUZP1, HRK, SCHIP1, MYO18B, INPP5B, ABLIM3, PFKP, PLEKHM3, LRMDA, NSUN2, LACTBL1, MAGI1, SLC6A17, AFAP1, HLA-DQA1, PDXK, COPS9, KLF4, EPHB6, DCTN6, PDE1B, TBC1D16, ADARB2, COG5, CDC50B, TASP1, GAS7, CDK6, ARID5B, RAD54B, NXPH2, SYNJ2, ADAM32, EDEM1, PPP2R1B, ARHGAP29, RMP64, SEPTIN8, IL4R, DEFB116, PRR12, E2F7, SCN3B, RNF39, MRI1, C1QTNF9, DNAH6, PCDHB12, GLRA1, RPF2, PRMT8, CRYGN, PHACTR3, CTNNA2, PCDHGA4, APBB2, LOC728392, NYAP2, MX2, CTXN2, NCKAP1, IQSEC3, TNK1, ZFP41, TIMP2, FBXW8, AKIP1, RYR1, ZNF331, MYO3B, HOXC9, LRRC7, GJA3, ZNF492, GSTM5, PCP4L1, LTF, SRRM4, ZNF714, RPH3AL, CLOCK, IQCK, SERPINA4, GABBR2, TIAM1, FAM90A1, CPLX2, GFRA4, ZNF469, DEFB119, MED30, NTN4, HLA-DRB1, PFAS, SLC27A1, FBRSL1, L1TD1, OLIG3, MYCBPAP, SHISA9, SYN3, XPNPEP1, NALF1, NDUFS6, TNFSF13B, HEY2, B4GALT4, FMN2, FBXO47, MEIOC, SAMD11, FGFR2, CFAP251, MAP2K5, TLE2, ADAP1, LIAT1, MUC21, UBE2T, TMEM200C, PRKAR1B, NPAS3, MGAT1, HTR5A, GBP5, PARP11, ANO10, ATE1, TMEM204, BRSK2, PCDHB3, SLC7A14, GPR6, SLC36A3, SIGLEC5, LMF1, CYP2E1, ATP8B3, HLA-DPA1, TMEM151B, LRRC4C, UHMK1, TFAP2D, TMEM116, SLC25A24, POU2AF1, NFASC, AKR7A2, SMPDL3A, XRCC5, EPHA5, GSDMD, NAA38, RPS6KB1, RASGRF1, PDPK1, BOLL, CACNG2, CCNB1, TAAR5, ARHGEF38, EGR2, ZSCAN25, KCNB2, TNFAIP2, ESYT3, TDG, MYRF, DYRK2, CCDC150, LTBP1, PFKM, PDK2, ANO6, AP3B2, COX7A2, RGS3, PTPRS, D2HGDH, AK8, POLE, CDH8, WWOX, JAK3, MYO7B, ARHGEF28, PRRX1, ARL5C, OBI1, DOK7, PSCA, TNFRSF4, CDH18, ZBTB38, DIO2, TMEM232, FRMD4B, NUP214, SH2D4B, DISC1, PALM3, C6orf47, OSCAR, TM4SF1, ZNF8, CHORDC1, ZFYVE9, GCM2, HLA-DRB5, CYB5R3, MRPL57, AMD1, EXOSC2, NR4A2, LCMT2, HBS1L, GIMAP1, TCP11, C1orf141, ALK, PSORS1C1, SPOCK1, DDX24, PROZ, ENTPD1, NR1I2, GPR139, METTL27, MOG, RPS6KA2, PCDHA9, LMO3, FAAP24, KIF15, MUC17, CLVS1, NRXN3, ACTMAP, RNF213, NELFE, PET117, FRMD4A, IKZF1, DISP3, TRIM15, TNNT3, ADAMTSL2, PPIL6, CREB3L1, IRF2, FBLN7, SLC17A9, OR2L13, TSHZ3, F5, TCF21, SMYD3, CLCA2, VGLL3, RAMP1, CACNA1A, HEATR5B, LCE3C, CTRB1, OGDHL, MCC, GRM8, SVOPL, VMA12, R3HDM1, KIAA0319L, C1QL3, AMER2, VIPR2, CA10, JRK, NCMAP, STK32C, ESRRG, PTPRN2, HLA-B, DDR1, MAPK7, TBCD, RPL31, NFX1, PCDHB5, OR4K14, FIGN, MBP, KCNT2, ABLIM1, NAPRT, CNGA1, CDH4, MYH11, CPT1C, PIEZO2, MAD1L1, DSCAML1, AHNAK, AGPAT4, CYB5D1, URI1, C1orf52, ERAP1, CCK, RNF169, GTF2A1L, HSPE1, CFD, BDNF, IMMP2L, OPCML, NUP35, SPATC1, KLF11, DSCAM, PCDHA2, IST1, MCF2L, MRPS25, HOXC4, TECTA, NOS1, LAMA4, PREX1, RBMXL2, GNAO1, TUBGCP3, NINJ2, EFR3B, NLRP2, OXT, THOP1, SPICE1, MAML2, DMXL2, ANKH, MTIF3, ZNF516, RHOJ, ZNF670, MEAK7, ZNF234, ELMOD1, KLHL31, FBXL7, KIR3DL2, TAS1R3, CARMIL1, RBFOX1, RECK, PI4K2B, PRKCA, TNNT1, TAGLN, SIAH2, GLT1D1, IL15RA, ABCB11, PLXNA4, CSMD1, OR10T2, SH3PXD2A, SVEP1, ENOX1, CEP57L1, ACCS, ASIC2, HLA-C, DEFB124, ATF7, UTS2, TSEN15, MUC12, KIAA0319, VWDE, LHX6, CPLX3, HLA-DQB2, ADCYAP1, LDHC, ADGRL3, PCDHB8, IL1R1, ZDHHC20, TFAP2A, SPMIP7, NECAB3, SHISAL2B, HOXC11, TENM4, NPNT, DDB2, PRR4, CACNA2D4, PPFIA3, BIRC7, KRT27, HDAC4, SDK1, CALHM6, ANKS1B, CYP4F11, ANGPT1, LCLAT1, STMN3, TMEM63B, ESAM, IFI44L

Column: Table5.XLSX-Sheet1-MCI_to_CHC_gene
Caption: Click here for additional data file
Genes (973): CIZ1, PEX14, CPNE7, USP50, NCKAP5, RAP1A, DENND1A, KCNB1, CPPED1, MUC12, AIRIM, DDX24, C1QL2, ZNF714, OLIG3, DLGAP1, RNF11, PCP2, PLAUR, ZNF718, NR4A2, KLHDC8A, CDK11B, PHACTR3, STX18, RFPL2, SELENOK, KLK9, KCTD3, OR2L13, TNNT1, PET117, SLC39A4, CHRM2, KNCN, LEMD1, PCDHGA4, PRDM15, SHISA7, SYCP2L, PRMT8, DIP2C, C1orf52, SPDYA, TP73, PACRG, DEFB119, FBXW8, PRRX1, CCDC150, GSTT1, MAP3K12, ATN1, NXPH1, GPM6A, LCLAT1, NPNT, PLPPR5, MYO16, IRF2, PCP4L1, KCNIP4, CELSR1, MEX3A, PCDHB10, SPATC1L, D2HGDH, ATP6V1B1, PBX3, COX7A2, CNPY1, PALM3, PCDHA11, FRMD4A, NCAM1, MAGI1, TNK1, SEPTIN8, ZNF697, ETS2, CCDC125, ROBO3, GLRA1, KIF1B, ZNF492, BBS9, EXOSC2, NRIP2, VRK2, MX2, MLXIPL, TMEM174, RADIL, ADGRB3, KCNK7, NFX1, CACNB2, MAGOH, GHRHR, CYP2E1, SRRM4, LMF1, GALNT9, CPLX2, PFKM, FGFR2, COL18A1, CMTM7, PTPRS, CDH23, C6orf47, SRRT, CYP4F11, OBI1, KLHL31, GAREM1, RNF4, LDHAL6A, AFAP1, CDYL2, VGLL3, TCF4, PCDHA1, RFX4, HPGD, FBXO47, PCNX1, APLF, ADRB3, RGS1, TBCD, DIO2, UBAP2L, ZNF561, TUBA3E, DHX38, RNF169, CTPS1, CCK, EPS8L1, LHX6, NECAB3, IL4R, HBS1L, PTPRN2, GCNT2, SH3RF1, COL25A1, CEP85L, SLC1A4, ZC3HAV1, MYO18B, ESYT3, PCNX2, SYNE3, SLC7A14, CMYA5, DDB2, SLN, TMEM200C, RMND5A, CHD6, PCDHB5, NTN4, SP6, CDK6, L1TD1, MXI1, GLT1D1, APBB2, EPHB6, PCDHA9, ZMYND11, CSMD1, TTLL10, CDH13, NALF1, CASP9, F5, TMEM245, DNAJC11, TLR2, TNFSF13B, RBMS3, SLC6A17, OR1L3, ZNF8, KLF4, SORBS2, LGALS8, LACTBL1, SLC6A18, ESRP1, PRSS22, SHANK2, SCHIP1, SRCAP, ALK, MRPS18B, LRRC7, KCNT2, TRUB2, SERHL2, IQCK, PM20D1, PLEKHM3, WWOX, RECK, MLYCD, HSPE1, ATP1B3, TNFSF8, SCN10A, SPPL3, NCKAP1, PYCR3, ZNF234, SH3PXD2A, ZSCAN16, PDK2, SPOCK1, EVI5L, TNNI3, RAB43, MEIS3, RBFOX1, NR1I2, BTBD9, JPH3, KIF15, ADAMTS2, BOLL, ZFYVE28, CEP44, CD52, CLDN10, SLC36A3, CCDC32, DMXL2, ZFYVE9, PCDHGA2, SERPINA4, BTG2, KIF16B, INTS6, GSDME, NAALAD2, TFAP2D, TRAM2, PTPN4, DNAH6, MTLN, ZFP41, CHL1, ADAM23, TAGLN, HLA-DMB, APIP, UNC5A, CSRP1, HRG, SLC15A5, PROSER2, PAX7, SIAH3, PLSCR1, FOSB, OSBPL5, RUBCNL, VAMP2, PPP2R1B, VWA3B, IL18RAP, SNTG2, CXCR6, SLC25A21, VWDE, TEAD1, RASGEF1A, UBXN11, PCDHB2, SDK1, CDC25C, RTEL1, CTNNA3, GABRB3, ARID4A, OASL, ACTMAP, REX1BD, SHMT2, CRTAC1, NGRN, PCDHB12, MGMT, TCEANC2, CERT1, STK32C, TNPO2, GALNT18, PPP1R3B, PIWIL3, IQSEC3, TNXB, ZSCAN25, OSCAR, COLEC11, NFASC, TMEM132D, CNN3, GATAD2A, KCNT1, PLCB3, RPF2, COL9A1, STOM, CACNG7, MADD, MIPEP, OTOF, RPTOR, MICAL1, NMS, MUC4, NMBR, GPR149, CDH6, SENP7, ASTL, SULT1C2, ARL5C, GABBR2, DCC, ASTN1, DYRK2, ELMO1, ABLIM1, TRIM8, SLIT1, ZBTB20, ATG4B, DENND6B, TRIM15, NXPH2, RUNX1, MRPL57, EBF4, SPHKAP, TIAM1, HLA-DPB1, SLC22A3, FAM234B, SLC27A1, CES1, RAD51B, PDCD5, TMEM204, CKB, AK8, NLRP2, GNAI1, ZDHHC7, ESRRG, CA10, RBFOX3, PGLYRP2, LIN54, MYRF, FBXL16, RFX2, DNAJC17, SIGLEC5, TMEM151B, MED24, DEFB121, GFRA1, AP3S2, KLHL29, RPS6KB1, LDB2, ABLIM3, RMP64, SPACA1, DISC1, PDXK, LRFN5, ADAMTS17, MYO7B, EHHADH, BDKRB2, RASGRF1, HNRNPF, MYH11, FBRSL1, TMEM232, VSTM1, AHRR, OXT, CCDC62, PLXNA4, CFD, GNAO1, LDHC, COG1, PHF13, NTNG1, FOXF1, IFI44L, GPR65, DROSHA, ZBTB7A, FMN2, WT1, PTPRD, C1orf141, MYO3B, TFAP2A, PEX5L, SLC5A1, AGBL1, SH3BP5, PARP14, NSG2, PLPPR4, EDEM1, IKZF1, POLR2D, ASRGL1, GSDMD, CREB3L1, CALCOCO1, MCOLN3, ACAD9, PTCHD4, GALNTL6, SMPD3, RBMXL2, SLC35F4, HECW2, GCOM1, NCMAP, SUCLG2, C1QTNF9, KIAA0319L, IL6, PCGF3, BBS1, METTL27, KIF25, PI4K2B, H2AC16, NUP35, CYP1B1, TMEM190, YLPM1, TRIM9, C10orf53, PLXDC1, SH2D1B, SCGN, EFR3B, AKIP1, XRCC5, EPHB1, ESAM, HLA-C, PCDHA6, SLC12A7, RASGEF1C, NPY2R, RPS6KA2, QRFPR, SLC34A2, IL15RA, PRDM8, AKR1B15, SHISAL2B, NFIB, PCSK2, COX6A2, ARID5B, OR4C3, CDH18, MZF1, ZNF578, MSANTD2, GRAMD2B, ATF2, MCM2, FOXN3, PARP9, NUP214, ZBTB38, LHX4, ELMOD1, ICMT, CRB2, CCNB1, COMP, FRMD4B, H6PD, ADAP1, SHISA9, NME7, TIMP2, ADGRA1, CCNP, AMD1, CPVL, ELK3, ARID1B, CYP19A1, NAXD, TAF1B, C22orf15, CFAP251, TARS1, EFCAB6, PRLR, PBX1, PROZ, COMMD5, SMIM24, TENM2, GRIN2A, CTNNA2, TAS1R3, ANO10, PLPPR1, TAS2R42, LMO3, ARK2C, SPNS1, EMP2, ILF2, TTC33, TAAR5, LCMT2, ANO6, GABRA5, GAPT, HS3ST3A1, BRSK2, CHORDC1, CDCA2, PIEZO2, CRYGN, UBE2T, PSD4, SCIMP, PLAC9, ZNF562, OR10T2, ZNF415, C1orf159, PPP1R1B, NXN, HOXC11, PDE1B, LAMA4, ZNF560, GPR139, ZNF789, WIPI2, SCRIB, LIAT1, EGR2, TTC9B, ZNF324, CYB5R3, DHRS4L2, MYCBPAP, SCAPER, CPS1, EXTL3, HTRA4, MICAL3, TNRC18, BARX2, ATP8B3, COL19A1, ERBB4, MPZL2, TM4SF1, QTGAL, SYN3, KLHDC4, PRKCE, TDG, SLC16A8, PRKN, PCDHGA8, ARHGEF28, OVCH2, PCDHA2, CARMIL1, PREX1, CDH8, USP14, RHOJ, STXBP6, LIG4, EXTL2, CADPS, SOHLH2, GABRA4, FBLN1, OPCML, PRG2, MAD1L1, PERM1, RBP2, EPHA10, KCNC2, SPAG9, PKNOX2, OR4K14, CCDC93, ZNF587, ANKRD44, NPAS3, ARPP21, UTS2, ATE1, LDLRAD4, GK5, NOS1, HDAC4, CAPSL, TSHZ3, ZDHHC20, FN3K, SIX2, DEFA3, PCBP1, DISP3, MAP2K5, MUC16, AMER3, CACNA2D4, APLNR, MTIF3, VIPR2, VWA5B1, CYB5D1, C1orf35, AIM2, VMA12, HLA-DQA1, OLFM1, WLS, PRDM7, DAB2, PDYN, EXD3, LRRC4C, MEIOC, SLC25A24, HDC, MKX, LYPLAL1, ZFP37, POU2AF1, ADARB2, PCSK6, CELF4, PFKP, PCDH7, TOX2, DSCAM, GRM8, MRPS25, IL1R1, GPR6, MS4A3, GABRG1, CALHM6, ZSCAN12, SEC22B, SLC16A14, ITPRID2, IST1, MUCL1, C17orf107, SVOPL, SVEP1, NAPRT, HTR5A, BCAR3, MYT1L, IGF2R, AGPAT4, GTF3C6, DSEL, DIO3, GPAM, DEFB116, KIAA1755, TRPM1, TTC14, TGFB1I1, SNRNP25, IFIT3, EPB41L4A, SEMA6A, ROBO2, POLR3K, AMER2, SULF1, C2orf69, TFCP2, AKAP6, ADCYAP1, MAPDA, COL4A1, TRIM31, CCHCR1, DENND2B, SHCBP1L, TBX5, ATP8B4, HLA-DPA1, MYO15A, SYN2, TSEN15, NDUFS6, GSTM5, FOXI2, RPL31, TCP11, GDF7, TLE2, KIRREL3, TET2, KLF11, CCDC185, SCN3B, PRKCA, SPATC1, GCC1, ARHGAP29, ARHGEF38, BRCA1, ACOX1, RNF39, BOK, MCF2L, ANGPT1, NRXN3, MCHR1, DOK2, PDE4C, TMEM72, VRK3, NCAPH, MPPED2, SMPDL3A, NPAS4, LHFPL3, MRPS18A, SYT14, ADAM17, TMEM158, FBLN7, GJA3, PDPK1, SRRM3, CLMP, LTBP1, KSR2, RPL17, CCKBR, RNF220, PRR12, PCDHB1, OGDHL, GBP5, FBXO28, CHURC1, ETV1, TRAP1, RAD54B, NDUFS4, GALNT2, APOC2, DDR1, CDH22, MAN2B1, KIAA0319, URI1, MRPS17, GPR85, MBD3L1, GIMAP1, ATF7, STRADB, AGAP1, PRSS35, MGAT4C, MTCL3, SYNDIG1, FAM178B, TMEM92, CDH4, CPLX3, NRIP1, TSHZ2, PDZD7, NAT16, HIBADH, STMP1, SLC2A9, MCPH1, SNRPN, PARP11, LOC728392, RGS3, EBF2, TBC1D16, TNFAIP2, FKBP5, MED30, FPGS, MACROH2A1, GAS7, SCNN1B, SDR42E1, SEC16B, MAG, FBXL7, MAML2, BIRC7, KLHDC1, RGS7, TMEM116, GIGYF2, MAPK7, ZNF469, PRKAR1B, ADGRL3, MAP3K7CL, ACOT1, TNNT3, CNTNAP2, TCP1, PRMT2, MRNIP, INPP5B, CDC42BPB, ZNF423, HLA-DQB2, TMEM63B, MSLN, FSHR, SIAH2, GMDS, AKR7A2, ANXA9, STMN3, DLG2, TWSG1, MEAK7, RBM19, ITGBL1, EYA3, NYAP1, PAPLN, MOG, HLA-DRB5, AP3B2, CDC50B, UNC79, RNF213, TOX, RBL1, B4GALT4, AKR7L, WNT7A, NAA38, CDK5R2, ZC3H12D, ACTA1, SYT7, FIGN, CYBC1, E2F7, TTLL13, PRR4, NYAP2, CPNE4, SHLD2, CCDC80, ZC3H18, SORCS2, FAM47E, ZIM3, RPH3AL, BMPER, CNNM3, FAAP24, SLC15A4, RBM20, CALD1, VPS53, WIPF3, CD6, SCARA5, HEY2, DSCAML1, CPT1C, NR2F2, TBC1D14, GGACT, SCD5, SAMD11, SDCCAG8, TPP1, CES5A, ZFYVE19, TNFRSF4, PPIL6, ENTPD1, CACNG2, RPS24, HOXC4, SEMA5A, C1QL3, MX1, KCNB2, NINJ2, TBC1D22A, R3HDM1, RGS22, GNA11, HOOK2, SGPP2, PDIA5, BPIFA2, DPP6, DCDC1, RCBTB1, SYNPR, ANKS1B, BCAS1, NRF1, CATSPER2, ACCS, UHMK1, ABHD3, LUZP1, BMPR1B, DPYSL3, PAK5, GTF2A1L, ADAMTS4, PCDHB7, COG5, KCNN3, PLSCR2, ZNF331, MEOX1, PATJ, TUBGCP3, NID2, CEP57L1, IGSF21, KLK15, ARHGEF4, PALLD, LRAT, PCDHB14, USP35, LCE3C
